Paper: PMC10691363
Source: Rummagene, which extracts columns of genes from supplementary tables. Genes are given as human symbols even where the study used another organism, and not in the table's order.

Column: peerj-11-16167-s002.xlsx-PPI-node1
Caption: Raw data in bioinformatics  Click here for additional data file
Genes (102): SPANXC, TAC1, KRT23, APOC3, S100A2, GKN2, KRT20, NTSR1, CRCT1, PAGE2B, SERPINB4, ODAPH, GIP, APOA4, SCGB3A1, KRT6C, GMNC, CASP14, TRIM71, MT1A, ASPG, HMGA2, REG4, TFF2, KRT81, SERPINB7, LAMC2, RFX4, KRT6A, SCGB3A2, NPBWR1, CES1, AFP, ADRA1A, SBSN, CHRNA2, COL17A1, GJB3, SFTPC, UMOD, PAGE5, KRT75, GC, LIPF, F11, PLA2G1B, DSG3, SPRR2F, GPC5, KLB, SPRR3, ORM2, CDA, SERPINB5, PENK, SSX1, GPR26, OTX2, INS, FGF5, KLK6, LCN1, CGB8, SPRR2E, UPK1B, NOTUM, PSCA, ITLN2, RPTN, NPC1L1, FOXN4, RAET1L, CIDEC, LCE3A, G6PC1, CHRM1, TM4SF4, WIF1, FGFBP1, NDP, PRSS3, KRT16, LGI3, MELTF, PABPC1L2B, SPRR1B, KRT6B, FOSL1, WFDC5, LIN28A, NPSR1, ORM1, KLK9, TAC4, RFPL4B, ANXA8, COL2A1, ALB, KRT9, HTR1E, SPANXB1, PTF1A

Column: peerj-11-16167-s002.xlsx-PPI-node2
Caption: Raw data in bioinformatics  Click here for additional data file
Genes (104): TRIM48, TGM5, COL2A1, LGALS14, EIF4E1B, OTX2, ORM2, CRCT1, KRT16, SPANXC, PCSK2, APOC3, MMP13, LCE3A, ORM1, WNT7A, PSCA, CHRM1, INS, UBE2U, CALY, FGFBP1, PLA2G1B, NEUROD4, PRSS3, PAGE2B, C6orf15, NPC1L1, IRS4, SCGB1D2, GPC5, SLC10A2, SUSD2, KRT9, PGC, GPR87, CES1, CGB5, KLK6, KRT75, KRT23, SPRR2E, TRIM71, KRT6B, APOA4, GJB4, SLC6A4, TFF2, SPRR1B, TM4SF4, TNMD, CDA, KRT6C, LCN1, VGLL2, MELTF, ZIC3, EREG, CAPN6, ITLN1, KRT20, GPR50, PENK, MAGEC3, NTSR1, FOSL1, WFDC5, DSG3, GIP, MAGEC1, LIN28A, G6PC1, ADRA1A, FAM25A, APOBEC1, HTR1E, CHRNA2, F11, GLP2R, SCGB3A1, SCGB3A2, KRT6A, ALB, NR5A1, SPRR3, CIDEC, S100A2, COL17A1, CDC20B, UPK1B, RFX4, FGF5, CPB2, SPANXD, RPTN, CASP14, AFP, FOXN4, PNPLA5, KRT14, KLB, PTF1A, LAMC2, TAC1
